Paper: PMC3119891
Source: Rummagene, which extracts columns of genes from supplementary tables. Genes are given as human symbols even where the study used another organism, and not in the table's order.

Column: v1.xml-Table_2-gp_130_Cytokine
Genes (5): CNTF, CTF1, IL11, LIF, OSM
